Source: Rummagene, which extracts columns of genes from supplementary tables. Genes are given as human symbols even where the study used another organism, and not in the table's order.

Genes (64): SESN2 LRP1 KLHL24 BCAT1 CALCOCO1 FDXR RRM2B TAP1 TRIM22 FBXW7 ANK1 TP53INP1 GADD45A APOBEC3C MNS1 CHAC1 DGKA ORAI3 PERP MR1 SCN3B PLXNB2 DDIT3 ABHD4 ZMAT3 RB1 AIFM2 PCDHB11 SESN1 CMBL SFN GPT2 PLK2 CCNK TP53I3 TM7SF2 CCNE2 ANKRA2 APAF1 DNAI3 GDF15 FERMT1 ARID5B DUSP1 VCAN PCDHB14 CASP6 GLS2 XPC ACER2 PHGDH CAV1 MDM2 PLK3 PRKAB1 PCBP4 SLC7A11 RPS27L PANK1 BMP6 ALDH1L2 BTG2 PROCR TNFRSF10D
Column: v1.xml-Extended_Data_Table_1-Functional_group

Paper: PMC4455927
